Source: Rummagene, which extracts columns of genes from supplementary tables. Genes are given as human symbols even where the study used another organism, and not in the table's order.

Genes (17): CCR7, CD44, SDC1, LAMP1, PTPRC, CD8A, CD4, CD28, SLC38A2, CD69, HAVCR2, B3GAT1, KLRG1, IL7R, SELL, LAG3, TIGIT
Column: jitc-13-5-s001.docx-1-Indicator

Paper: PMC12107582
